Source: Rummagene, which extracts columns of genes from supplementary tables. Genes are given as human symbols even where the study used another organism, and not in the table's order.

Genes (9): CCR7, FOS, IL6R, IL7R, ITGAE, PIGA, ST6GAL1, TCF7, TEC
Column: 41467_2021_22811_MOESM6_ESM.xlsx-Naive-Naive
Caption: 10× Genomics Chromium system (Supplementary Fig. 4a). We obtained data on a total of **3**  Supplementary Data 3

Genes (19): CCL5, GZMA, GZMB, ID2, ITGA4, ITGB1, KLRC1, KLRG1, KLRK1, LGALS1, LGALS3, LTB, PRDM1, PRF1, PTGER2, S100A10, S100A11, S100A13, SNX10
Column: 41467_2021_22811_MOESM6_ESM.xlsx-Naive-Effector
Caption: 10× Genomics Chromium system (Supplementary Fig. 4a). We obtained data on a total of **3**  Supplementary Data 3

Genes (14): CEBPB, CRTAM, CXCR3, DUSP1, FOS, FOSB, GZMM, IFNG, IL18R1, ITGAX, ODC1, PBX3, RGS16, RUNX2
Column: 41467_2021_22811_MOESM6_ESM.xlsx-Naive-Memory
Caption: 10× Genomics Chromium system (Supplementary Fig. 4a). We obtained data on a total of **3**  Supplementary Data 3

Genes (9): CCR7, CD27, CD69, CXCR3, CXCR5, FAS, HAVCR2, NT5E, TIGIT
Column: 41467_2021_22811_MOESM10_ESM.xlsx-Fig_5d-Patient; 41467_2021_22811_MOESM10_ESM.xlsx-Fig_5f-Patient

Paper: PMC8110804
